Paper: PMC13679264
Source: Rummagene, which extracts columns of genes from supplementary tables. Genes are given as human symbols even where the study used another organism, and not in the table's order.

Column: 12964_2026_3058_MOESM2_ESM.xlsx-Supplementary_Table_02-Unnamed_1
Genes (275): ACY1, CHMP6, CLSPN, SMAD4, FBP1, ACOX1, NDUFA13, BUB1B, MPO, RRM1, UBE2C, PTK6, CTCF, NCOR1, CAD, CTSL, RAD51AP1, TPR, COL4A1, TH, CD276, OAT, GAD1, AKT1, ARG1, HLA-A, SLC2A1, NFKB2, DCK, MLST8, ITGB1, UBE2T, IMPDH1, VHL, GABARAP, COX6B1, PIK3CD, GATM, MAP1LC3B, CENPA, ASL, PTGER4, PNP, CACNB4, HPRT1, SEC13, SOD2, LAMTOR5, TRAF1, EXO1, MAP2K3, PTEN, PIK3R3, GLS, LTA4H, TALDO1, CXCR6, SLC2A6, ATF7IP, AKT1S1, CAB39, BRCA2, CD3G, PRIM1, RIMKLB, SLC7A5, NDUFA1, PDCD1LG2, CS, PLK1, MAPK8, FH, TCL1A, GAPDH, PCLAF, TK2, H6PD, STK11, LAMC1, CCL5, NDUFB4, SOX2, LDHC, STAT3, HEXB, MSH2, NQO1, HADH, PIK3CB, IL4I1, LAMA4, ALOX12, IRF1, REST, FNIP1, RANBP2, COG7, HERC1, HSD11B1, LDHB, DHX16, DERA, IDH3G, PHGDH, PIK3C2A, HLA-C, SLC1A5, PCK2, IDH2, GCK, NGFR, HSPE1, ODC1, AADAT, SHMT2, DTL, PRR5, NME1, TLR7, GCDH, EME1, TFRC, JAK2, PSMA7, ASNS, LY96, CPT1A, MPC2, AOC1, SMAD3, GLUL, MSRB2, GSK3B, CYP1A2, PPAT, NRF1, RPLP0, ITGA1, SCD, ACAT1, ACAT2, ITGB5, ZNF43, SLC3A2, G6PD, AGK, TIMELESS, HEXA, PSME2, TBK1, ZNF253, NDUFA7, CTSD, MYD88, BCL2A1, CA9, CDCA8, ATXN7, GBA1, VEGFA, HACD2, NFE2L2, SLC25A1, ZNF675, CD8B, STAT5A, FANCD2, RELA, COX7C, MS4A1, ECHS1, POLE, RPS6KB2, PLCG1, PDP1, IDO1, HJURP, EFNA4, CBR4, CXCL9, NR2F1, RPS6KB1, LAMTOR4, GMPS, AP2S1, HRAS, PSMC1, BIRC3, BRIP1, HLA-DRB1, GPX4, ARID1B, COX4I1, NFS1, NME2, MYCL, CAT, RPS6KA1, LAMB1, TP63, TLR4, HIF1A, PIK3R2, FOLR3, SDHB, KPNA2, IMPDH2, CD3E, PIK3CA, NDUFB11, MKI67, ASS1, ERCC6, GPS1, LCK, COX14, PGM2, XRCC2, LEPR, CD163, IDH3A, HSPA2, ATP5ME, CCNB2, ACAA2, SERINC1, TXN2, TNF, CARD11, PDHA1, BRCA1, NDUFA12, COL6A1, CTLA4, PEBP1, ADK, EHHADH, L2HGDH, NAGLU, EGFR, PTGS1, RPL23, NDUFB1, BUB1, KMT2A, S100A12, SLC7A11, PFKM, SLC6A19, FAH, AOX1, UCK2, MRAS, STAT1, PSMD13, PTGES, NPM1, PYCR1, CD68, KANSL1, SDHC, WASHC4, CTSS, MRPS5, NDUFS7, TXNRD1, SLC6A12, PYCR2, HSD17B8, GRIN1, CCNA2, BAD, UQCRQ, NT5E, CTSZ
